Gene lists read by software from the paper's tables and supplementary files (Rummagene). Names were converted to human gene symbols, whatever the organism studied; row order is not kept.

Genes (2360): UGT1A8, RPP25, SLC31A1, EPM2A, KCNJ1, STAMBPL1, OR6C4, SYNE2, PTPRR, HES5, IHO1, CUX1, KRTAP10-7, TBL1XR1, MCM6, PFKM, DEFB127, HYLS1, ANK2, LCP1, POLL, MYCBP, ANXA8L1, VDR, PROSER2, HLTF, NBPF9, ACSL1, HLA-DOB, CELF4, NFKBIE, ARPC5L, SPI1, LRRC15, PHF19, IL3RA, WWP2, DAZAP2, AIFM1, DLGAP2, NLRX1, ASB14, RND1, CD28, C1QL2, KDM6B, RBM47, OR5M3, SCARA3, LHX5, MEI1, CD8B, APOO, SLC45A3, VPS25, SMARCD1, FAT1, COPG1, PTPN5, PEX6, ALDH3A1, USB1, USP19, ATP23, TSHZ2, PALM, NACAD, CEP89, CNOT10, SNX14, ARPC4, ITIH1, THEM6, GADD45A, CACNA1S, RUNDC3B, ACOT11, GJC2, LPCAT1, KLC2, NOP14, UMODL1, DGAT2L6, TARS2, PTN, ZNF697, RNASEH2C, CEP97, ZBTB8B, EIF4E1B, PECAM1, SLC38A12, ACTL9, PPP2R3A, SHC3, TEX264, SERPING1, PDE4B, HSD17B3, RBIS, IL17RE, SYNDIG1L, ACSL4, MIOS, ARMCX5, PLXNA2, CHRM1, LMO1, TEFM, FBXL16, NOL6, KLF4, TBC1D22A, RPTOR, BORCS6, ZFR2, SCP2, FMN2, GLDC, KCNIP2, HNRNPD, NAPA, RCN1, ZNF70, SHISA2, LIN52, TGFBR2, SAMD9L, SYNE3, PTH1R, CPNE8, KRT17, FAM20A, VCF2, IL11RA, ETV3, PLCE1, SERPINB5, CD300LG, ZNF219, CLCA1, RCN2, GAST, TMPRSS7, PIK3IP1, MEIS2, WNT5B, TBC1D10B, SERPINB13, CCDC70, GCFC2, GTF2A1, SATB1, BCORL1, ZNF804B, KIR2DL4, CPEB2, DUSP23, SPATC1L, IRF8, SLC7A2, ELOF1, SLAIN2, MLX, LHX9, SOX4, GRIK3, IGBP1, MYLK, BLOC1S2, CPOX, PSG6, LINGO3, SLAMF9, ARHGAP40, CDKAL1, GLT8D2, RPS27L, HNRNPA0, ZSCAN32, PABPC1L2B, CDA, KIRREL3, SPMIP7, HCRTR2, SND1, RAB3A, ADARB1, ZFYVE21, WASHC5, GFRA2, ELF4, LRRK1, SCN5A, SOX8, IYD, PHPT1, GPR4, MYL1, PPP1R12A, MMP16, DAW1, CORO2A, PUS1, NLGN2, FAM110B, FBXL5, RFX5, ZAR1, PYY, ASXL2, HOPX, FBLN7, PIK3R6, C2CD4B, C1QTNF3, HOXC6, ATF7, LRFN2, GPATCH8, DDX17, RTN1, TRIM4, TRPC1, OR6F1, LTAP1, BCAS3, OR9Q2, WHRN, GUCA1B, THSD1, GSC, IFT46, METRN, RECK, ACTR10, YJEFN3, ADGRG1, KIF18A, CYP7B1, ZIC3, PI4KB, ANKHD1-EIF4EBP3, TM9SF2, FAM199X, ERC2, CAMK2G, MAP3K3, NINJ1, DPH5, ATP5PF, TUBA8, CDH19, SNRNP25, GSC2, NREP, NDUFS6, EOMES, TMEM87A, NCOA7, GABRA6, PRDM7, ZNF837, SLC19A3, HSD17B10, ADPGK, CBX3, FAM170A, SEMA3F, ABCC5, ZNF251, ABLIM1, TFAM, MAGI2, MIDEAS, AKAP1, IL9R, FYB1, PPP2R3B, PRDM8, CDAN1, TCOF1, PDE12, IMPDH2, CC2D2B, DTX4, FBXO25, AP2M1, KRT72, ANKRD9, VAX2, MYLK4, CYP2B6, NCS1, BBOF1, CUBN, GLS, PTPN7, ANK3, DACT1, FIGN, ARR3, PRELID3A, ARFRP1, AGAP3, CHST2, ZNF629, TAOK3, CFAP210, OPRD1, RAB11FIP3, SMPD3, DPEP2, GRK2, STX3, TLE1, GPR65, SLC44A5, RALGAPB, PHF8, CREB3L1, KLC1, PDLIM2, TMEM143, FOSL2, RNF20, MYO18B, CRKL, MTUS1, XKR7, PARD6B, GPR78, DMRT3, SLC22A13, SNRPD1, SKAP2, NDUFAF6, UTP4, SLC35D4, GFI1, SH2D4B, TBC1D9B, ODR4, PSMD9, KIF16B, MORC1, ONECUT1, SMARCE1, AKAP13, ANKRD1, MATN3, TUBA4B, CIB4, DPEP1, KDR, PNRC1, HEPHL1, BBS9, KYAT1, OR1B1, CERS6, DEFB129, SCAPER, GALNT15, FGFR2, TBC1D16, MAD2L1, ZNF546, UGT2B11, LY6D, TNS2, BCL9, LRCH1, RFX3, ACADS, PEX10, RENBP, SMCHD1, SPATS1, FNTB, GARIN5B, RPS6KA5, INPP5K, VWA3A, MAK, OR56B1, YPEL2, ATG10, TAS2R60, SLITRK1, ARHGAP30, TACR3, NDUFS8, OR4C6, DGCR2, TRAPPC11, SLC10A7, HEMGN, MGLL, A1CF, CARF, CSMD2, SORBS3, CHRM4, PLPP3, C8orf34, DAOA, SLC22A23, SLC12A8, POLD2, ASS1, NUP155, ESR2, KIAA1217, DNM3, SNTN, UBE2N, IL17D, ETS1, SORBS1, PTPN3, CPS1, FNDC1, NUDT14, MCHR2, SLC7A8, RHOBTB1, USP5, RAB20, RLIM, PTPRE, DTNB, CSNK1E, FAM13B, TOP6BL, RARB, TLR3, KCNA6, CITED4, BOK, VPS16, PPP1R14A, NIFK, IL21, REEP4, TAS2R40, FLNC, XRCC5, ABHD2, SNX25, SSTR2, IGFBP1, HDAC3, ROR2, TERB1, RHO, MIMS1, LRRK2, IRX2, BATF3, ADGRF1, CHRDL2, TMOD1, UCN2, PCGF2, ANP32B, AWAT2, TMEM171, BRD3OS, ACAT1, ESRRG, KCNS2, RAC2, SIAH2, OGDH, SH3D19, SLC3A1, CARD11, CDH8, ABR, SVEP1, SVIL, ZNF544, CRELD1, SRSF4, OR2S2, TMPRSS4, AGO2, CCL4L1, RIMS3, C11orf86, SP6, NFAT5, YIF1A, CUZD1, GRB2, BEX1, QTMAN, RPF1, NCK2, SLC12A9, FKBP2, CADM4, ABCA3, NCOR2, PCOLCE, SEMA6C, POU3F2, MRPS11, SPAG11B, ESAM, CLDN12, TRIM64, APOA4, H2BC21, UFD1, HMGN4, ZNF180, GSDMB, CXCL3, NCAPD3, COL14A1, POFUT1, NTRK1, AANAT, LMCD1, OSBPL5, LRTOMT, TMPRSS5, SPIN2A, TRANK1, AMBRA1, FYRD1, PSMA8, ANXA7, ZBTB32, NTM, KERA, SGCA, ADAMTS12, TUBB6, NOS1, LMNB1, PCIF1, PSMB11, CPA4, IRAG1, CCDC25, GMDS, ZNF362, DIPK2B, IL15, KLHL15, HOXB3, UBE2NL, OTUD5, POLE, ARHGEF18, ELP5, TRIP13, WDR13, CYP4A22, CANT1, AKR1B10, SRPX2, SLC6A9, SDF2, S100A8, GPS1, DIABLO, TENM4, MIA3, ZYX, BCOR, ACAT2, ADGRB2, TRIO, TUSC1, MLXIP, CX3CR1, HOXD8, SSX4, DTX2, INTS1, TNFSF12, RUFY1, SSH1, ZMYND11, SOX21, SH3YL1, TMEFF2, ZNF565, FOLH1, ITGB5, SIRPG, LRRC39, SGO2, EMC8, STAB2, SPTB, DSP, TMEM80, RPS3A, C1QTNF6, OR10P1, TET3, AMOTL1, DBNDD1, ECH1, ALDOB, CTNS, AMPH, EVPLL, SPR, KREMEN2, PARS2, KIF23, DNAH1, CD59, ZNF521, CTNND2, LMO2, RAI2, SYT1, TSSK2, PNPLA8, MTR, ASPN, CLEC2L, CACNG5, SAMD4B, RTN4RL2, NEDD4L, PSD4, MSR1, GPR141, IL1R2, ANKLE1, SLC30A1, ABCC8, SLCO2B1, HKDC1, PPP1R7, NKX2-1, ZNF287, FGD3, VSIR, SH2B1, DNASE1L3, C1QTNF7, COPS7A, SH3GL2, RIPPLY1, NCOA1, EYA2, GRAP2, PRCD, MOCOS, MATN2, AQP9, PHKG2, XBP1, PPP1R17, COG2, OXER1, AMBP, RGS10, OR5L1, PRDM13, DEFB104B, MRPS24, RCHY1, CSF3R, RPS17, CAPNS1, CNTN1, OCSTAMP, ATRN, TTLL13, VIPR2, NLGN1, SNX20, MAP2K3, CARD10, PRAP1, MANBAL, NPPA, SIK3, MEGF10, DGKH, TENT4B, NTS, BCL11B, S1PR3, DALRD3, GPR35, ZBTB10, PACS2, USH1C, PHACTR3, RGN, ZNF479, OR14I1, PLET1, ADAD1, SPIDR, C9orf72, ROPN1B, HINT2, ZNF670, WNT10A, OR5J2, GREB1L, RABAC1, OGFRL1, UBE2Q2, COL13A1, POU3F4, TRIM65, ARHGEF19, BIRC3, GLI2, ACRV1, UBAP2L, SECTM1, DIPK2A, SLC5A9, SNX15, DNMT3A, GATA2, IQCH, FURIN, NFYB, DEFB123, CDH18, SMIM19, TMEM169, KAZALD1, TNRC6A, PUF60, RASSF4, EEF2KMT, BHLHA15, ZNF829, RGS14, KRTAP5-4, SOD1, SCUBE2, ZNF580, SLAMF8, SLFN13, KLHL23, RASGRP3, HOMER1, LRRC55, RASSF2, DEFB103B, LIMS1, OR4K15, FCRLB, SDC4, CBR1, NOL7, TSPY2, SH3RF1, ZNF165, TUBB8, PSME4, APC2, LSG1, CEACAM8, SLC5A4, MTSS1, DDX31, TFDP1, CATSPER2, NCF1, EBAG9, ATP4A, PRP4K, ABCA2, HRCT1, RAB3IL1, HOXB1, ZNF492, RIMBP3, ODAD4, GPR155, CFB, EDN2, FOXS1, ARRDC3, SEPTIN3, DHX33, SCAMP5, GPC4, LIMD1, FYN, TGM7, CRISP3, NCOR1, OXGR1, MCRS1, SMAD1, CUL2, SCGB2A1, UXT, MOSPD3, GLRX3, BCR, PTK2, SMTN, NMNAT3, GEMIN7, ADAMTSL4, IFI44L, YTHDF1, CST1, POMK, ARHGEF10, CEP57, GUCA2B, MERTK, OR2K2, SKOR1, ERICH4, ZNF346, RHOG, PHB1, TBXT, RAP1GAP, FUCA2, SNAPC1, RORC, GCAT, GARIN1A, DCAF8L2, DLL4, CPNE6, CAPS, IGSF8, PNPLA7, ASPG, RFXAP, EEA1, SPEG, RNF113B, CYBA, RAB36, RIF1, DIRAS2, MTPN, RAPGEF1, GALNT10, SPIN4, MARCHF5, FOXR2, KCNK17, ETFRF1, HACD2, SAMD7, MED31, HHIP, FOXP4, AKTIP, RPGRIP1, TMEM234, CXCL12, DENND2D, ACTL6A, TAMALIN, ITGAL, DYM, TDRD7, TOP1MT, BARD1, SLC49A3, ALKBH4, GSN, GLIPR2, NAA50, PISD, FAM241A, FREM3, DEFB103A, ZMIZ1, PRSS2, JAK1, CYP2R1, CAMSAP2, CCDC88B, THOC6, TRIM8, SMARCD3, TSC22D4, PHF3, MPZL1, PDK4, ACADVL, B4GALT4, RNF207, SERPINB3, AP3B2, RASGRP1, PLPP2, TACC2, OSGIN1, RXRG, NAA30, RAP2C, CFP, GGT5, SERPINB9, MLIP, POU2AF3, AMER3, PAPLN, GPD1L, CLMB, FOXG1, SEBOX, LIAT1, USP13, PPP1R1A, THBS2, FMN1, CGN, AMER1, TNFSF14, PRPF40A, TRPC4AP, C2CD2L, PLSCR1, HECW1, CRIP1, ELP2, NOVA1, CNGA1, HIF1A, NBEAL2, CDH20, CTHRC1, ZC3H12B, HIGD2A, NFATC2, LARP1, DDX52, ZFHX3, PAQR7, LBR, MOCS3, HADH, RPL28, JADE2, HOXA3, FN1, LCMT1, RNF145, KDM2A, FST, HCFC1, IL16, LIMK2, VWA3B, KICS2, CCNQ, THTPA, ATP5MK, LIME1, WWC1, GLCCI1, LHX8, OPN1SW, ARAP2, LELP1, GPR135, GALNTL5, FABP1, CSRNP2, CHD1, CTRC, OR52K1, AGXT2, STIM1, YTHDC1, RLN2, TFE3, MEIS1, ZHX2, SFRP1, ASB1, COL2A1, ATXN7L3, EFTUD2, LYZL6, H3C14, C1QTNF2, TUB, TMEM185B, HPD, PSMC2, CD1A, FAM156B, FOXF2, ZDHHC19, HILPDA, LPCAT3, ATP6V0D1, MBNL3, TAOK2, ZNF628, C21orf91, CAV3, APEX1, CYP2D7, CENPN, OR56B4, C1orf210, MC2R, IKBKB, GRK5, PAQR5, EXT2, NDOR1, CRTC1, DOCK7, KATNB1, XCR1, UPF3A, MVK, TLNRD1, CAMKK1, PRG4, MPC2, VEZF1, GDF5, RAB7A, MS4A2, RFPL2, CD101, XAF1, REL, FGL1, BOD1L1, INTS13, TM2D1, NR2F6, SLC6A15, VAMP8, RER1, SPATA31G1, PRLR, RIPPLY2, NT5E, ZNF607, METRNL, TMEM167B, MC4R, GPR162, PEX26, EIF4G2, SLC34A2, PPP1R3D, APOBEC2, FZD3, MAGEL2, ZNF280B, RTN3, UGT2B17, IL1A, TEAD2, GOLGA6A, IL1RAPL2, ARHGEF2, SIAH1, CXCR4, PIK3R1, RIMS2, IGF2BP2, SGPL1, ERG28, IBTK, SCRN2, SPSB1, ISLR2, ITGA1, GCNT2, PPIG, CD302, RGS16, ACSM4, DLX4, SIK1, FLRT2, EPHB4, SIRPA, CHRM2, MOB3C, OCIAD1, APBA1, HIGD1B, TTC29, DENND2B, GAR1, PLK1, GLDN, ATP1B4, DPF3, C2CD2, UPK1B, AGA, ZNF2, RABL2A, MYOZ2, TMEM128, CYLC2, FCN1, TRIM10, ZNF782, DHX16, LRRC66, NRF1, SHCBP1, PARN, SLC7A6OS, PLXND1, SERPINA9, KRTAP10-6, CFAP46, UBE2L6, RALBP1, DGCR6L, GOLGA6B, IL22RA2, SLC41A1, SERPINA11, FSHB, DSC3, JAM3, C5orf58, HPF1, B4GALT2, AURKA, ZBTB24, PRKCH, JAM2, FAM204A, MATR3, DSC2, KCNH4, OR51E1, MYC, PYDC1, PTPRM, CNTN3, TMEM125, EIF4E, CCDC91, MAT2B, ANKRD30A, EPB41, PYGM, PCDH11X, PLEKHA7, LCK, GJA3, FCRL2, ATP11A, UBXN6, TMEM252, PSAT1, IFNK, PLA2G3, NEDD8, GCNT4, ESPL1, SCUBE3, TCEAL8, PCDH19, ASGR1, HBP1, COX5B, PLK5, FDCSP, ZMYND8, PJA1, RASSF1, CXCL5, EFHC1, ARMC7, PRSS21, CERKL, POLR2C, GABRA4, KAT2A, DUSP9, KCTD18, SNX32, GRIK2, SEMA6A, MFN2, CCSER1, C10orf105, TSLIG3B, RHOXF1, TRMT44, AMMECR1L, PLAC8, NEK6, ALDH1L2, RNFT2, COL17A1, TAS2R10, TMX4, DGKK, CCNE2, FAM135B, INHBC, TPD52L2, NHS, MTERF1, TAAR2, ZNF140, ZNF558, DOCK10, FBH1, DNAH10, ACSM3, TM9SF3, CBFB, GPAT4, HS3ST3B1, HAUS7, MPPED1, PDGFD, ABTB3, KCNAB1, PLPPR5, KRT78, NAV2, ZNF32, MAP3K2, CCNY, GPHB5, PDGFC, NF2, CAPRIN2, PSMF1, EHD4, MGMT, REG3A, SLC2A13, POLRMT, INTS3, LAD1, DMD, IL22, JPT1, ACVR1B, EML2, ARL14, PIP5K1A, MFNG, MIEF1, TMEM141, CLDN2, OR4C3, CPAP, TREM2, VPS4A, TOGARAM1, PRL, SLC30A3, UBALD1, DVL2, ZNF354A, DNAJC30, FRY, MLLT10, SYT16, SLC30A9, PLPBP, ADO, CTSC, OR2L13, ZNF706, COMMD3, DLG5, GPRC6A, CD44, ANG, SLC9A3, SRPK3, SLC25A28, ASAP1, TFPI, SMU1, BDKRB2, BIVM, GOLGA4, LRATD2, COL1A2, IRF2BP2, NCR3LG1, IL1B, MET, GCOM1, OR10H2, MAPK7, NACC2, PPM1K, PDIA5, SETMAR, SESN3, MRGPRE, HCN4, NLRP2, RSPH6A, KRT16, KCNA1, PLCH1, TTR, CDH9, GGTA1, CSNK2B, OVOL1, FGG, KCTD16, CCNL2, RBM19, SEPTIN8, MUSTN1, CARMIL3, AP4B1, ABHD4, NDUFAF3, HMGB1, FAM3D, SUPT20HL2, DSE, ZNF682, PTHLH, MNMIP1, ZBTB44, BLTP1, SSX3, SPDEF, STRC, SIGLECL1, TPM3, BCAP31, CD300LD, STK32A, ADCY5, CALHM3, SLPI, DAPK2, PIGR, KRIT1, DCUN1D1, ENPP6, SSBP3, SLC9A2, SSX4B, PPP2R5E, MICALL2, CRY2, NLN, URGCP, FAM227B, TESK1, DIAPH3, RAB6A, LGALS3, RBMY1E, SERHL2, MUC1, DCLK3, EBF1, CTNNA2, NSD1, CEP295, FREM2, SAP130, IMPDH1, CDSN, PMAIP1, LMO3, HHIPL2, SELENBP1, TAL1, YTHDF3, MAD2L2, CBX4, SLC12A5, IFNG, PCNX2, IRX6, TCP10L, ZBTB12, SLAMF6, HK1, TNS1, UNC5D, TMEM39A, HRH4, SMPD1, UVSSA, C8orf74, SPARC, IDH1, EDIL3, CACNA1D, HOXC12, SRCIN1, TFEB, SLC35H1, MKNK1, TTLL5, PDIA3, NPHP4, TMEM259, CHRNG, CYP2A7, PRR5L, EFCC1, STARD8, CDK5R1, ZNF267, NOC4L, HFE, PKD1L1, MSANTD1, PIWIL1, CREB3L2, GDA, CISH, ADGRD1, CCDC39, VN1R4, MYH8, ZNF704, MRPL47, PRPS1, AQP5, CMC1, LMX1B, SLTM, PTBP2, ZNF74, ZNF599, CPNE9, ARHGAP6, BRAT1, MIA, CDC42SE1, ATN1, SLC35E3, SLC27A5, PRELID2, KRTAP5-7, CCKBR, FGL2, MKX, CHD3, SLC20A2, INPP5D, POPDC1, PSMD7, PLEKHF1, CAPN5, FAM219A, ZIC4, ACP4, SLC25A36, TMEM14A, CREM, CELSR1, NDUFV2, IQSEC1, PDPK1, DKK1, ROR1, PTP4A1, PIK3C2G, EIF4E3, DCAF4, TRPC6, TMEM87B, UTP25, ETV4, PEAR1, KIF26B, NCAPG2, NEU4, RAVER1, FLT3, GSE1, FBXO30, TCAF1, KCND3, CXXC5, CHST6, ZNF282, ZDHHC20, BTBD18, URAD, TNFRSF11B, MGAT3, TMCC2, PIEZO1, ITGAE, PAQR8, CASZ1, MAGED4B, GP1BA, PDPN, KCNQ2, PEBP4, KIF2C, UBE2Q1, CAMK1G, DCHS1, IRF3, SERPINA1, PPM1J, MFAP5, RNF216, KIAA0825, CYP4F3, NTNG1, NPL, THRB, NFKB1, CCDC196, ENKUR, KRTAP5-11, UBE2B, INTS8, AKNA, IFT20, P2RX1, SOCS3, UROS, CLCN4, PPP1R9B, UTP6, LPIN3, CXCL17, TMEM70, FCHSD2, ZNRF3, PLEKHB1, MALL, LRRC56, DDX47, OR2T29, CHI3L1, MAST3, CIROZ, FBXW7, PPP2R2B, KIF20B, SKIC3, CENPF, ARMCX2, APH1A, RNF186, PCDH8, PAMR1, PXK, DOCK6, MID1, CASP10, E2F2, BMP4, CCM2, HABP2, PNLIPRP1, CRABP2, CACNB2, SLC5A6, CEP152, GFI1B, ATF1, HOXA4, PARP3, MAP3K7, DUSP26, WDR49, C5orf15, TRPV2, GPR25, CYP19A1, TCEAL1, GLMN, LRRC7, SMPX, SOCS1, AMIGO1, IPO7, TBCCD1, ADORA3, ATXN7L1, CLBA1, NDRG1, RGSL1, TSPY3, SLC1A3, SLC31A2, GMFB, FSCN1, LCE1C, GASK1B, FRMPD2, FADS6, WRAP53, CLVS1, MUC20, NINJ2, PRICKLE1, ANPEP, NRIP3, MED14, SCN1A, ZNF385D, SPHKAP, ERCC6L, PAX3, PROP1, FAAP24, MRPL42, ST3GAL6, GUCA1A, ROPN1, NUP205, TULP2, THRA, OR13C9, NDN, GLRA1, TSBP1, PHYHIPL, OTOL1, CABP5, NECTIN3, ZNF367, CRHR2, MACF1, TMEM207, CYP2U1, H2AC21, APBA2, FMO1, LYRM9, EPS8L3, SMARCA1, ZNF324B, KLHDC10, IRAK3, SLC41A3, LYN, CMSS1, EPHB2, KANK3, RAPGEF5, CCL27, ZNF784, ZKSCAN7, PITPNM3, RNF115, NEUROD1, ARHGEF25, F11R, ZNF90, C2orf68, NBPF1, OLIG2, TRABD, NSF, CCDC141, DUS4L, PTCHD3, ZFAND2B, MB21D2, LAPTM4A, WAPL, CADPS2, BMPER, H2AC4, PRDM10, MITF, ELOVL7, OR6C74, GDPD5, C1QTNF12, ZNF790, ARL4C, COL8A1, BDNF, KIT, ANKRD10, CS, PNPLA2, HOXC4, GPRASP1, ZFAND6, ARHGAP28, SPRR3, CABP1, TBC1D3B, KLHL29, ERH, TAGAP, SCNN1A, SIX2, GTPBP1, MRS2, MKKS, DHX29, IP6K3, ELAC1, SLC38A7, ATP2B2, WDFY2, ADRA1B, WWC2, OR4E2, ADH5, ICMT, GPR151, RBM10, VGLL3, COL23A1, ZBTB3, TXLNA, MAB21L2, ANKH, OGT, DSEL, NUP133, ARL9, AP3D1, PITPNM1, C1QA, GNG12, NCKAP5, DDOST, TYR, SERP1, ZNF197, SNED1, TM4SF20, DYRK2, LNX1, LCE2D, TES, NTRK2, SOD2, AP1S3, SCGB1C1, ARL8B, TP53I11, CLDN15, CNKSR2, CAMKK2, STX6, NSD2, PPP1R9A, SPRY2, ROGDI, NOL12, CTXN3, PRY2, DSG1, PTP4A2, ARHGAP24, PLAGL1, TCF3, UGT2B15, EMC2, CHST9, VPS41, CYP26A1, SLF2, TMOD2, SEC16A, MAP2K5, IGSF1, FMOD, NKRF, ARSJ, CTNNA1, SFMBT1, IMPA1, NEURL1B, DNAH9, RORA, SELENOI, ECT2L, SMN2, COL4A6, RHNO1, LYPLA1, PTGR3, RAB2B, CKMT1A, FER1L6, SGTA, FGD2, KBTBD6, LMNTD2, MAP7D3, PF4V1, TAB1, LARP7, VAMP5, PLEKHA6, E2F1, ITPR1, DIRAS3, PRRC2B, CACNA1C, AGPAT3, GNG2, P4HTM, MTMR11, CYB561D1, NMI, USP7, FSCB, SFR1, CCDC120, DBX1, USP18, GRB10, PACSIN3, DEFA5, SYCE1, FOXH1, AHNAK, METTL17, GYPC, CCDC170, NTNG2, DLX3, METTL8, POU2F1, PON2, LDLR, RBM44, NETO2, WFDC12, MXRA8, RGS22, ZNF667, ZNF573, TMEM151A, BTBD16, PHF20L1, NECAB1, PPIP5K1, DNAH3, ADORA2A, LAMA5, CR1L, CCL17, MARK2, ZNF397, PAX9, SOST, CTH, CUL1, PHTF2, SAXO1, CCL24, AK9, GSTA3, UCKL1, PTTG1IP, CFAP161, KCTD1, RNF215, CILP, CCND2, QKI, POU4F1, SETD7, IRF5, IGF1R, SHROOM4, PDZK1, FCN2, BAMBI, ARX, CD40LG, OBSL1, IFNAR2, TMEM89, KCMF1, POLR2B, SMC3, SPMIP6, EFHD2, AUH, TAF7L, KCNN1, CACNA1F, SART1, OR5M9, FOXA2, ZNF442, EBF2, WBP2, FIP1L1, FOXO3, CDYL2, OR1C1, MAGI1, OR2J3, SLC39A11, EGFLAM, RASL10A, MDGA1, SSX7, RCOR3, RETREG1, COL6A2, ZNF211, MLPH, CYBC1, CCNJ, PPP1R3E, NR3C2, ABCF2, MMP28, CFAP92, CECR2, BAD, RBMS1, TRIM3, PCSK6, APPBP2, AFF4, KCNS3, SLC1A5, TXNL4B, ACAP1, NEFH, SRP54, GSTM2, BPIFB6, CFHR3, SERPINE2, PMS2, CAMKV, MBD5, NDRG4, MLN, LAMB2, MTRFR, OGFR, ARF4, PRRG1, CYP26B1, SPTLC1, ZNF727, SYVN1, EXTL2, LTF, TPM4, GARIN6, ITM2C, TMEM205, ATP13A3, IDI1, INF2, MS4A14, WDR20, ROBO2, CFAP53, TRO, SNUPN, GPR26, KIFC3, FOXD1, PHF10, RERE, NR4A3, EPHB1, BMP3, NRBF2, CKM, ST13, LRRN1, RIN2, RPS21, DHRS11, KCTD3, CLDN7, ILDR2, GLB1L, LHCGR, HTRA1, MLC1, NTSR1, C1GALT1, HSBP1, SCOC, BIK, MAP3K20, MARCHF6, KIAA0513, GATA3, ZNF83, HTR5A, TRAK1, CPNE5, LGMN, SYT8, MTMR4, PPEF1, TIAM2, CDK10, NCKAP5L, ZNG1B, MYO9B, TOMM40, VEGFA, PLOD2, FAT3, MRO, METTL26, ACTL6B, ZNF665, MAPK10, PURA, PIAS2, ERICH3, MED30, FRMD4B, P4HB, TMEM9B, EPHA3, HTN3, PILRA, PTGES, DAZAP1, GABBR2, SAPCD2, TSPAN18, FRRS1L, TP53TG3B, FBXO38, PITX3, HEBP1, TUT7, NCAPG, SDR16C5, EGR4, CDH11, STYX, VCL, GOLGA8B, ZFYVE9, SYPL1, TMEM121, MAOB, IL20RB, PGBD5, OR13C8, ARHGEF10L, PDRG1, BCLAF1, CPEB1, HNRNPH1, POLR3K, UBE2G1, LRRC49, WNT2B, EXOSC3, ANKRD6, TOB2, FERMT3, PI4K2B, DUSP2, CCDC7, CCBE1, PPTC7, ACTN1, CPLANE1, PICALM, MYL2, SLITRK5, GIPC3, NDUFB11, SMAD5, CYP2A13, NALF2, BARX2, ITGAD, FAM120B, CFAP144, SETBP1, MTUS2, MTNR1B, POU3F1, GRIN1, CLEC12B, ARID4B, NTMT1, MYEF2, CRIPTO3, CDKL1, ZNF281, CCN5, PIERCE1, FOXJ2, SERP2, PROX1, CYP27C1, FUT8, LONP1, C10orf71, ASB16, SPPL3, BEND5, DGKA, TRPV3, KIF13A, CCDC93, FGF1, SNX3, METTL1, ZDHHC3, CGNL1, NUP107, CCDC28B, COL18A1, SYN3, CCDC134, MARCHF9, TUT4, XRCC3, HSPA12B, H2BC26, FAM107B, CMIP, ORMDL3, CTAGE4, SELL, GPSM2, USP3, CELF2, PURG, H3C12, FUT6, BID, COL5A1, RHOF, CCL3L1, SH3BP4, BAIAP3, LAMTOR4, STRADB, IMPACT, MICA, HMOX1, DCST1, ZMYND15, SCYL2, RFT1, SINHCAF, POLD1, SLC39A4, PUM3, DNTTIP2, GPIHBP1, MAPK4, SIGLEC11, NKPD1, HESX1, FAM78B, KCNB2, GNG5, CCDC6, PKIB, NCAM2, EXOC7, SLC7A14, FBXO11, ARFIP2, FZD4, SELENOO, COX10, PLCB3, MACIR, USP24, BRINP2, FHIT, GPR88, FNBP4, NEIL3, SRGAP1, CCDC144A, KCNE1, RARG, ELOA2, DSCAM, RBFOX1, LIN28A, FKBP4, TMEM132A, MARK4, CNTN4, B4GALT3, DPP10, CALML3, SMARCAL1, TBC1D7, TUBB2B, POMP, FBXO9, DMWD, CAMP, CCDC112, ACADL, CMAS, KCNC1, RAB8B, GLT8D1, HAPLN1, MAGEA1, KCTD17, LURAP1L, GTSF1, FSD1, PTPN11, SDCBP2, CD226, ANKK1, RAB11FIP5, FEM1C, WNK2, SPEF1, POTEH, DNAH12, OR52B4, SLC2A3, TEX261, CCZ1B, TMEM163, PLAT, DAP, SUGCT, ZNF223, ZFP41, VPS8, LCN6, CEACAM21, FOXF1, MYO1C, CEACAM1, RPAP3, IKBKE, TSPAN16, LSM1, BET1L, SUN5, DPT, TEX101, KIAA1143, GSTT4, IRX1, VAMP3, GSG1, NUMBL, TJP2, SGPP2, MUCL3, CDC42BPB, TPK1, DAAM1, SMARCA2, WASF1, SAMSN1, SCAMP3, CYRIB, PSME3IP1, SLC25A37, YPEL1, SEMA6D, ZNF738, PHLDB2, ZCWPW1, REP15, ADAMTS13, SLC22A4, CIMAP3, OR10AD1, KLHDC7A, EXOC6B, C1QTNF1, SRGN, OVOL2, LAIR2, GPATCH2, COP1, MTM1, DEFB104A, C6orf58, SLC26A6, MAP10, NEGR1, CHST1, ESCO1, CFAP45, MFSD11, THSD7A, ZNF777, SEMA7A, DAB2, PLCD1, MIER3, MATN4, TIGAR, ZFYVE28, TRMT10C, TAS1R1, MDGA2, ADCYAP1R1, SLC7A1, JAKMIP3, GSAP, EDAR, SKIL, UTP20, ABTB1, TRPM8, ROBO3, KBTBD11, PTGFRN, CDR2, MSANTD4, PEX12, SFT2D1, PGRMC2, KRT77, CENPC, ST3GAL1, CCDC62, CSN1S1, FAM178B, HK2, CYP11A1, OR7D2, BAHCC1, RGPD3, NACC1, PCLO
Column: srep30343-s4.xls-CHIP_ON_CHIP_gene_list-Nearest_Gene
Caption: Supplementary Table S3

Paper: PMC4960552 (part 1 of 2)
